Gene lists read by software from the paper's tables and supplementary files (Rummagene). Names were converted to human gene symbols, whatever the organism studied; row order is not kept.

Genes (10): AKR1B1 CXCL1 DRC10 H1-0 MDGA1 PAX8 RDH10 SLCO4A1 TNC ZBED2
Column: JCMM-25-4434.nxml--Gene_name
Caption: cultured for 48 hours with or without ADSC CM. By RNA‐seq analysis, we found **1**  Top 10 increased expressed protein in SKOV‐3 cells treated with ADSCs CMSLCO4A1AKR1B1CXCL1H1F0ZBED2PAX8IQCDMDGA1RDH10TNC

Paper: PMC8093979
